Gene lists read by software from the paper's tables and supplementary files (Rummagene). Names were converted to human gene symbols, whatever the organism studied; row order is not kept.

Genes (8): CNTN2, CORIN, CPE, FST, LGI1, PDGFC, SERPINF1, TFF3
Column: 13287_2023_Article_3580.nxml--Unnamed_0
Caption: these parameters, we selected 6 differentially expressed secreted protein candidates for ELISA validation: FST, LGI**1**  Differential detection of candidate protein markers in all datasetsProteinCNTN2CPEFSTLGI1PDGFCSERPINF1CORINTFF3

Paper: PMC10712201
